Paper: PMC13657842
Gene lists read by software from the paper's tables and supplementary files (Rummagene). Names were converted to human gene symbols, whatever the organism studied; row order is not kept.

Column: tcr-15-9-704-supplementary.pdf-0-Genes
Genes (26): PSMB9, PSMC1, PSMC2, PSMC3, PSMC4, PSMC5, PSMC6, PSMD1, PSMD10, PSMD11, PSMD12, PSMD13, PSMD14, PSMD2, PSMD3, PSMD4, PSMD5, PSMD6, PSMD7, PSMD8, PSMD9, PSME1, PSME2, PSME3, PSME4, PSMF1
